Source: Rummagene, which extracts columns of genes from supplementary tables. Genes are given as human symbols even where the study used another organism, and not in the table's order.

Genes (5): FLT3LG LTF NR3C2 PLEK PLN
Column: gkac1092.pdf-4-CPAT

Paper: PMC9757047
